Paper: PMC10651039
Source: Rummagene, which extracts columns of genes from supplementary tables. Genes are given as human symbols even where the study used another organism, and not in the table's order.

Column: pbio.3002367.s016.xlsx-Figure_3A-B-1_CO2_upstream_regulator_analysis; pbio.3002367.s011.xlsx-Sheet1-1_CO2_upstream_regulator_analysis
Caption: S1 Table. The data underlying the graphs shown in the figure is included in **S1 Data**  Original data for the different graphs (separate file).Each tab includes data for individual panels of main and supplementary figures as referred to in the figure captions.(XLSX)  Click here for additional data file
Genes (645): ABCA1, ABCB4, ACACA, ACACB, ACE2, ACOX1, ACSS2, ACTA2, ACTC1, ACTL6A, ACVRL1, ADA, ADAM12, ADAM17, ADAM19, ADAMTS12, ADCYAP1, ADIPOQ, ADORA2B, ADRB3, AEBP1, AFP, AGAP2, AGER, AGTR1, AGTR2, AGTRAP, AHNAK, AHR, AKIRIN2, AKT1, ALDH1A2, ALOX15, ANGPT1, ANKH, ANKRD17, APC, APEX1, APOE, AQP11, AR, AREG, ARFRP1, ARRB1, ARRB2, ASXL1, ATG7, ATP1A1, ATP7B, BACH1, BACH2, BARX2, BCL2A1, BCL2L11, BCL3, BCL6, BDNF, BHLHE40, BMAL1, BMPR2, BMX, BPTF, BRCA1, BSCL2, BSN, BTC, BTK, C1QA, CAMKK2, CASP1, CASR, CAST, CASZ1, CAV1, CBFB, CBL, CCN2, CCNC, CCND1, CCR1, CCR3, CD40, CD44, CD5L, CDK5R2, CDKN1B, CDKN2A, CEBPA, CEBPB, CELSR3, CFTR, CHUK, CIDEC, CISH, CLEC4G, CLOCK, CNPY2, CNR1, CPE, CRBN, CREB1, CREBBP, CREM, CRY1, CRY2, CSF1, CSF1R, CTCF, CTNNA1, CTNNB1, CTSK, CXCL3, CYFIP1, CYP19A1, CYP3A4, CYP51A1, DAB2, DACT3, DBI, DCX, DDX25, DGCR8, DICER1, DIO2, DIO3, DKK1, DNAJA3, DNMT3A, DOCK10, DOCK2, DUSP1, DUSP14, DUSP5, DYSF, E2F1, EED, EEF2, EFNA5, EGFR, EGLN1, EGLN3, EGR1, EGR2, EGR3, EIF2AK2, EIF2AK3, EIF2S1, EIF4EBP1, EIF4EBP2, ELK1, ELK3, ELK4, ELOVL5, ENG, EP300, EPAS1, EPHX2, EPO, ERBB2, ERF, ETS1, EZR, F2R, FADD, FAIM, FAP, FAS, FASLG, FBN1, FBXL5, FBXO31, FBXO4, FBXW7, FDFT1, FECH, FGF7, FGFR1, FGFR3, FGFR4, FLI1, FLT1, FOS, FOXC1, FOXC2, FOXF1, FOXF2, FOXM1, FOXO1, FOXO3, FOXO4, FOXP3, FSHB, FURIN, FXN, FZD7, FZD9, G0S2, GADD45B, GATA4, GCH1, GDF9, GFRA2, GFUS, GIPR, GLI1, GLI3, GLIS2, GNA12, GNA13, GNAQ, GPC3, GPER1, GPRC5A, GPS2, GSK3B, GTF2I, HAND1, HAND2, HCRT, HDAC1, HDAC4, HDAC5, HIF1A, HIRA, HLX, HNF4A, HNRNPAB, HNRNPR, HOXA10, HOXA11, HOXA3, HOXA4, HOXA9, HOXC6, HOXC8, HRAS, HSD11B1, HSF1, HSPG2, HTATIP2, HUNK, ICMT, ID2, ID3, IFIH1, IFNAR1, IFNB1, IFNG, IFRD1, IFT88, IGF1R, IGF2BP1, IGFBP1, IHH, IKBKB, IKBKG, IKZF1, IL10, IL11RA, IL15, IL17A, IL1A, IL1B, IL1R1, IL2, IL4, IL6, IL6ST, IL9, ILK, ING1, INHA, INSIG1, INSIG2, INSR, IPMK, IQGAP2, IRAK3, IRAK4, IRF1, IRF8, IRS1, IRS2, IRX4, ITGA3, ITGA8, ITGA9, ITGAM, ITGB2, ITGB3, JAK2, JARID2, JUN, JUNB, JUND, KAT2A, KCNE3, KDM2B, KDR, KIF3A, KIT, KITLG, KL, KLB, KLF11, KLF2, KLF4, KLF5, KMT2A, KRAS, KRIT1, LAMA5, LAMTOR1, LCAT, LCK, LCN2, LDB1, LDLR, LEF1, LEP, LIF, LIPE, LMNB1, LOXL2, LPIN1, LPL, LTB4R, MAD2L1, MAF, MAFG, MAFK, MAP1S, MAP2K2, MAP2K4, MAP2K7, MAP3K1, MAP3K14, MAP3K5, MAP3K8, MAPK1, MAPK14, MAPK3, MAPK8, MAPK9, MAPKAP1, MAPKAPK2, MARK2, MAT2A, MAT2B, MBOAT7, MBTPS1, MC3R, MC4R, MECP2, MED28, MEDAG, MEF2A, MEF2C, MEF2D, MESP1, MET, MFSD2A, MGAT5, MGP, MIF, MITF, MLX, MMP2, MOGAT1, MPZ, MRTFA, MRTFB, MSGN1, MST1, MST1R, MSTN, MXD1, MYB, MYC, MYD88, MYF6, MYLIP, MYOCD, MYOD1, MYOG, MYRF, NCF1, NCOA1, NCOA2, NECTIN3, NFATC2, NFATC3, NFE2L2, NFKB1, NFKBIA, NFYA, NGFR, NKX2-5, NKX3-1, NLRP3, NME2, NOS1, NOS2, NOS3, NOSTRIN, NOTCH1, NOTCH3, NOTCH4, NOX1, NOX4, NPC1, NPC1L1, NPNT, NQO1, NQO2, NR1D1, NR1H2, NR1H3, NR1H4, NR1I2, NR3C1, NR3C2, NR4A1, NREP, NT5E, OGA, OGT, OSBPL8, OSM, OSMR, P2RY2, PADI2, PAK2, PCSK9, PDE3B, PDE6B, PDE8A, PDGFB, PDPN, PER1, PEX14, PEX5L, PF4, PGF, PHF12, PHGDH, PIK3R1, PIM1, PIM2, PIM3, PIN1, PINK1, PISD, PIWIL2, PKD1, PKM, PLA2G4A, PLA2G6, PLAT, PLAU, PLAUR, PLCE1, PLEKHA1, PLEKHA2, PLG, PLIN5, PLK1, PML, POFUT1, POR, PPARA, PPARD, PPARG, PPARGC1A, PPARGC1B, PPIF, PPM1B, PRDX2, PRF1, PRKAA1, PRKAA2, PRKAR1A, PRKCB, PRKG1, PRLR, PROKR1, PSEN1, PSMB11, PTCH1, PTEN, PTGDR, PTGER4, PTGES, PTGFR, PTGS2, PTHLH, PTK2, PTP4A3, PTPRE, PTPRJ, PTX3, RAB27A, RAC1, RAC2, RAF1, RARRES2, RBBP4, RBMS1, RBPJ, RCAN1, RCE1, RECK, REL, RELA, RETNLB, RGCC, RGS19, RGS2, RGS4, RHOB, RNF187, RNF31, ROR2, RPS6KA5, RPS6KB1, RPS6KB2, RPSA, RPTOR, RSPO1, RUNX1, RXFP1, S1PR2, S1PR3, SAMSN1, SATB1, SCAP, SCARB1, SCD, SEMA7A, SERPIND1, SFRP1, SFRP4, SGPL1, SGPP2, SH3BP2, SH3TC2, SHC1, SIRT1, SIRT6, SLC13A1, SLC17A6, SLC2A1, SLC2A4, SLC6A1, SMAD1, SMAD3, SMAD4, SMARCA1, SMARCA5, SMO, SMTNL1, SNAI1, SOCS1, SOCS6, SP1, SPARC, SPHK1, SPIB, SPP1, SPTLC2, SQSTM1, SRC, SREBF1, SREBF2, SRF, STAG1, STAT3, STAT4, STAT5A, STAT6, STEAP3, STK11, STK17B, STK3, STK40, STX2, SULT2B1, TAF4, TANK, TCOF1, TEAD1, TEAD4, TET1, TET2, TFF1, TFRC, TGFBR3, TGM2, THEM4, THRA, THRB, TICAM1, TLR3, TLR4, TLR7, TLR9, TNC, TNF, TNFAIP3, TNFRSF18, TNFSF11, TNFSF12, TP53, TP73, TRAF3IP3, TREM1, TRIM72, TRPV1, TRPV4, TSC1, TSC2, TSPAN33, TXNIP, UBE3A, UCHL1, UCP1, USF1, VDR, VEGFA, VEGFD, WDFY2, WNT1, WNT7B, WT1, XDH, XRCC5, YAP1, YBX1, YY2, ZBTB16, ZC3H12A, ZFP36, ZIC2, ZMIZ1, ZMIZ2

Column: pbio.3002367.s016.xlsx-Figure_3A-B-NaOH_upstream_regulator_analysis; pbio.3002367.s011.xlsx-Sheet1-NaOH_upstream_regulator_analysis
Genes (709): ABCA1, ABCB4, ACACA, ACE2, ACLY, ACTA2, ACTC1, ACTL6A, ACVRL1, ADA, ADAM12, ADAM15, ADIPOQ, ADORA2A, ADRA2B, AEBP1, AFP, AGER, AGTR1, AGTRAP, AHR, AKIRIN2, AKT1, ALDH1A2, ALOX15, ALOX5, AMBP, ANGPT1, ANKRD17, APC, APEX1, APLN, APOE, AQP11, ARAF, AREG, ARHGAP31, ARID1B, ARNT, ARNT2, ARRB1, ARRB2, ASCL1, ASXL1, ATF3, ATF4, ATG7, ATP1A1, ATP1A2, ATP7B, BAG1, BAP1, BCL3, BCL6, BCOR, BDNF, BHLHE40, BMAL1, BMP2, BMP6, BMPER, BMPR2, BRCA1, BSCL2, BTC, BTK, BTNL2, C1QA, CAMK4, CAMKK2, CAPN1, CARD14, CASR, CAST, CAV1, CBL, CCAR1, CCN2, CCND1, CCR1, CCR2, CD14, CD38, CD3E, CD40, CD44, CDK2AP1, CDK5, CDK5R2, CDK6, CDKN1A, CDKN1B, CDKN2A, CDON, CEBPA, CEBPB, CEBPD, CHADL, CHEK2, CHUK, CIDEC, CISH, CITED2, CLOCK, CNR1, COL1A2, COMMD1, CRBN, CREB1, CREBBP, CREM, CRHR2, CRTAP, CRY1, CRY2, CSF1, CSF1R, CTCF, CTNNB1, CTSK, CTSS, CXCL12, CXCR4, CYP1A1, CYP51A1, DAB2, DACT3, DBI, DCX, DDX3X, DEF6, DEK, DGCR8, DHH, DICER1, DIO2, DKK1, DKK3, DLL4, DMTF1, DNMT3A, DOCK8, DUSP1, DUSP14, DUSP5, DYSF, E2F1, E2F4, E2F6, EBF1, EED, EFNA5, EGFR, EGLN1, EGR1, EGR3, EIF2AK2, EIF2AK3, EIF2S1, EIF4EBP1, EIF4EBP2, ELK1, ELK3, ELK4, ELP1, ENG, EOMES, EP300, EPAS1, EPHX2, EPO, EPOR, ERBB2, ERF, ERG, ESRRB, ETS1, ETV3, EZR, F2R, F2RL1, FADD, FAM3B, FAS, FASLG, FBN1, FBXL5, FCGR2B, FECH, FFAR1, FGF9, FGFR1, FGFR2, FLI1, FLT1, FOS, FOSL1, FOXC2, FOXF1, FOXF2, FOXM1, FOXO1, FOXO3, FOXO4, FSHB, FZD7, FZD9, G0S2, GADD45G, GAS2L3, GATA1, GCH1, GDF9, GFI1, GFI1B, GFRA2, GLI1, GLI3, GLIS2, GLRX, GNA11, GNA12, GNA13, GNAQ, GNB1, GNB2, GPC1, GPER1, GPRC5A, GPS2, GREM1, GSK3B, GTF2I, H1-6, H4C3, HAND1, HCRT, HDAC1, HDAC2, HDAC3, HDAC4, HDAC5, HIF1A, HIPK1, HIPK2, HIRA, HIVEP2, HJV, HNF4A, HNRNPR, HOXA10, HOXA2, HOXA3, HOXA4, HOXA9, HOXC8, HRAS, HS6ST1, HSF1, HSPA9, HSPB1, HTATIP2, HTT, HUWE1, ICAM1, ICMT, ID2, ID3, IDH1, IFIH1, IFNAR1, IFNB1, IFNG, IFNLR1, IFT88, IGF2BP1, IGFBP1, IKBIP, IKBKB, IKBKG, IKZF1, IL10, IL11RA, IL15, IL17A, IL1A, IL1B, IL1R1, IL2, IL4, IL5, IL6, IL6ST, IL9, ING1, ING4, INHA, INSIG1, INSIG2, INSR, IPMK, IRAK3, IRAK4, IRF1, IRF8, IRS1, IRS2, IRX4, ITCH, ITGA3, ITGA9, ITGAM, ITGB2, ITGB3, JAK1, JAK2, JUN, JUNB, JUND, KAT2A, KCNE3, KCNN4, KDM2B, KDR, KIF3A, KITLG, KL, KLF11, KLF2, KLF4, KLF6, KMT2A, KRIT1, LAMA5, LCAT, LCK, LCN2, LDB1, LDLR, LEP, LEPR, LGALS3, LIF, LIPE, LMNB1, LOXL2, LPIN1, LPL, LTB4R, LYL1, MAFK, MAP2K2, MAP2K4, MAP3K1, MAP3K14, MAP3K8, MAPK1, MAPK14, MAPK3, MAPK7, MAPK8, MAPK8IP1, MAPK8IP2, MAPK9, MAPKAPK2, MAPKAPK3, MARK2, MB, MBD3, MBOAT7, MBTPS1, MC3R, MC4R, MCL1, MECP2, MED12, MED28, MEF2C, MEF2D, MEN1, MET, METTL3, MFSD2A, MGAT5, MGP, MIF, MKNK1, MMP2, MMP9, MOGAT1, MRTFA, MRTFB, MST1R, MSTN, MSX1, MTBP, MTOR, MXD1, MYC, MYD88, MYF6, MYOCD, MYOD1, MYOG, MYOZ2, MYZAP, NAMPT, NCF1, NCOA2, NELFB, NFAT5, NFATC2, NFATC3, NFE2L2, NFIB, NFIC, NFKB1, NFKBIA, NKX2-5, NKX3-1, NOS1, NOS3, NOSTRIN, NOTCH1, NOX1, NOX4, NPC1, NPC1L1, NPM1, NQO1, NR1H2, NR1H3, NR1H4, NR1I2, NR1I3, NR2E1, NR3C1, NR3C2, NR4A1, NR5A2, NRAS, NREP, NT5E, OGA, OLA1, OSM, OSMR, OSTM1, OXTR, PADI2, PAGR1, PAK1, PAK2, PARP14, PCGF2, PCSK9, PDE3A, PDE3B, PDE6B, PDE8A, PER1, PER2, PF4, PGF, PHB2, PHC1, PHF12, PIERCE1, PIK3R1, PILRA, PIM1, PIM2, PIM3, PIMREG, PIN1, PINK1, PIWIL2, PKD1, PLA2G4A, PLA2G6, PLAT, PLAU, PLAUR, PLCE1, PLIN5, PLK1, PML, POLR2A, POR, POU2F2, PPARG, PPARGC1A, PPARGC1B, PPIF, PPM1B, PPP1CA, PPP5C, PRDM1, PRDX2, PRKAA1, PRKAA2, PRKAR1A, PRKCA, PRKCB, PRKCD, PRKCE, PRKCI, PRKDC, PRKG1, PRNP, PROKR1, PRRX1, PSEN1, PSMB10, PSMB11, PSMB8, PSMB9, PSME3, PTCH1, PTEN, PTGER1, PTGER4, PTGES, PTGFR, PTGS2, PTHLH, PTK2, PTPN1, PTPRE, PTPRJ, PTX3, PYCARD, RAC2, RAF1, RALBP1, RASSF1, RB1, RBCK1, RBL1, RBL2, RBP4, RBPJ, RCAN1, RCE1, RECK, REL, RELA, RET, RETN, RGCC, RGS1, RGS10, RHO, RHOA, RND3, RNF111, RNF187, RNF31, ROR2, RPL22, RPS6KA5, RPS6KB2, RPTOR, RUNX1, S100A8, S1PR2, S1PR3, SAMSN1, SASH1, SAV1, SCAP, SCD, SCX, SDC1, SERPIND1, SERPINE1, SFRP1, SFRP4, SGPP2, SH3BP2, SH3TC2, SHC1, SHOX2, SKI, SKP2, SLC16A2, SLC2A4, SLC40A1, SMAD1, SMAD3, SMAD4, SMAD5, SMAD7, SMARCA4, SMARCA5, SMTNL1, SMURF1, SMURF2, SNAI1, SOAT1, SOCS1, SOCS6, SOD2, SOX2, SOX9, SP1, SP3, SPARC, SPHK1, SPIB, SPP1, SPTLC2, SQSTM1, SRC, SREBF1, SREBF2, SRF, STAT3, STAT4, STAT5A, STAT6, STAU1, STEAP3, STK11, STK40, STX2, SULT1E1, SULT2B1, TAF4, TANK, TBX3, TCF21, TCF7L1, TCF7L2, TCOF1, TEAD1, TEAD4, TET1, TET2, TET3, TEX11, TFAP2C, TFE3, TFRC, TGFA, TGFB1, TGFBR1, TGFBR2, TGFBR3, THBS2, THPO, THRA, THRB, TICAM1, TIGAR, TIMP1, TIMP3, TLR2, TLR3, TLR4, TLR7, TLR8, TLR9, TNC, TNF, TNFAIP3, TNFRSF11B, TNFRSF1A, TNFSF11, TP53, TP53BP2, TP63, TP73, TPPP2, TRAF3IP2, TREM1, TREM2, TRIB3, TRIM54, TRPV1, TRPV4, TSC2, UBE3A, USF1, USP18, VCAN, VCP, VDR, VEGFA, VEGFD, VHL, VLDLR, WDFY2, WNT1, WNT4, WNT7B, XDH, XPA, YAP1, YBX1, YY1, YY2, ZBTB16, ZBTB33, ZC3H12A, ZFP36, ZIC2, ZMIZ2, ZMPSTE24

Column: pbio.3002367.s016.xlsx-Figure_S3B-Genes_with_log_fold_change_2h
Genes (28): BAG2, BCL9L, BMF, BYSL, CCDC86, CD44, CHORDC1, ETV5, FBXO32, GEMIN5, HK2, HMGCS1, HSPH1, IDI1, INSIG1, LDLR, NIFK, NOP56, NOTCH1, PGPEP1, PHLDA1, RFX2, SLC39A14, SYNJ2, URB1, UTP18, WDR3, ZSWIM4

Column: pbio.3002367.s016.xlsx-Figure_S3B-Genes_with_log_fold_change_4h
Genes (47): BCL9L, BMF, BTG2, BYSL, CBR1, CCDC86, CD44, CDK20, DHCR7, DPH2, DYNLL1, ETV5, FBXL20, FBXO32, GEMIN5, GPATCH4, HK2, HMGCS1, HSPD1, HSPH1, IDI1, INSIG1, ITGA5, KANK1, LDLR, MRPL15, NOP56, PDCD11, PGPEP1, PHB1, PHLDA1, POLR1B, POLR3G, PPID, RFX2, RGS12, RPF2, RRP9, RUVBL1, SLC39A14, SPRED2, ST6GAL1, TEAD3, TEAD4, URB1, WDR12, WDR3
